Paper: PMC8452512
Source: Rummagene, which extracts columns of genes from supplementary tables. Genes are given as human symbols even where the study used another organism, and not in the table's order.

Column: JEV2-10-e12146-s001.xlsx-Sheet1-Supplementary_list_2_Direct_and_indirect_targets_of_oxidized_ATM
Caption: exerts its physiological functions by phosphorylating target proteins at specific sites (Shiloh & Ziv, **2**)  Supporting information  Click here for additional data file
Genes (47): NACA, MAGI1, SMC3, EEF1D, CHD4, ABLIM1, C2CD5, THOC5, GAB1, BMP2K, SYNE1, BNIP3, UBE4B, ARFGEF2, ITPRID2, STOM, SLC2A1, TJP1, DOCK7, EIF3K, WDR26, PPP2R5E, BCLAF1, ATP6V1G1, FARSA, CLASP1, CCDC88A, CLASP2, FNBP1L, TCF3, SNX17, PPFIBP1, UBXN7, CTTN, AMPD2, FAM110C, RPS28, SPAG9, UBR5, PHF14, CD44, UPF1, SPEN, NEO1, MECOM, CAPZB, KLF3

Column: JEV2-10-e12146-s001.xlsx-Sheet1-Unnamed_1
Caption: exerts its physiological functions by phosphorylating target proteins at specific sites (Shiloh & Ziv, **2**)  Supporting information  Click here for additional data file
Genes (111): GFPT1, ISCU, RTF1, NIPBL, CBX3, RFC1, EEIG2, ARFGAP2, FOXK1, ANKHD1, PARD3, ARHGAP12, SRRT, UBAP2L, NCOA5, CNOT3, SMARCC1, TRA2A, CDK13, SSH1, SEPTIN7, RUNX2, CSNK1D, ENSA, MATR3, HNRNPD, SERBP1, ATRX, ZMYND8, TRA2B, ZNF827, KAT2B, ADGRL2, POLR2A, SF3B1, SIK3, ADNP, DDX3X, RPL15, LRP1, ZNF592, HSPB8, CTNND1, RBM15B, EPB41L1, DEK, AFDN, DENR, PEA15, ABI1, PEX14, CASK, PDAP1, RSF1, BAZ2A, FIP1L1, PCDHGC3, CEP170, HDAC2, MIER3, CUL3, LBH, GTF2I, KMT2D, SRRM1, EPB41L2, FRMD6, SRRM2, THRAP3, LPIN2, PTPRA, NUFIP2, MAP1B, ADAM17, HSPA8, CDK14, LMNB1, PHLDB1, OXR1, CLTC, WDR20, WDR43, PLEC, STIM1, ERC1, ZFPM2, AHNAK, FRS2, DTNA, TRIM28, NUCKS1, ATXN2L, ATXN2, SH3PXD2A, STIP1, SMARCC2, ACACA, PTGES3, IVNS1ABP, PRRC2C, TRAPPC14, SRGAP3, MARCKSL1, RPS27, SRSF9, SH3BP2, PPP1R18, KDM2A, HUWE1, PBRM1, FOXO1

Column: JEV2-10-e12146-s003.xlsx-Sheet1-Supplementary_list_1_Phosphoproteins_used_for_pathway_enrichment_analysis
Caption: exerts its physiological functions by phosphorylating target proteins at specific sites (Shiloh & Ziv, 20**1**)  Supporting information  Click here for additional data file
Genes (46): WDR26, SNX17, EEF1D, GAB1, CCDC88A, RPS28, SPEN, CAPZB, CD44, TCF3, BMP2K, SMC3, ITPRID2, CHD4, AMPD2, UBR5, MECOM, FAM110C, NACA, BCLAF1, SPAG9, CLASP2, TJP1, ABLIM1, BNIP3, SYNE1, FNBP1L, STOM, MAGI1, UBE4B, C2CD5, FARSA, PHF14, PPFIBP1, CTTN, PPP2R5E, ARFGEF2, DOCK7, THOC5, UBXN7, NEO1, KLF3, EIF3K, SLC2A1, UPF1, CLASP1

Column: JEV2-10-e12146-s003.xlsx-Sheet1-Unnamed_1
Caption: exerts its physiological functions by phosphorylating target proteins at specific sites (Shiloh & Ziv, 20**1**)  Supporting information  Click here for additional data file
Genes (133): SF3B1, CLTC, RFC1, RPS28, LRP1, ARFGEF2, CEP170, HNRNPD, UBR5, KMT2D, KAT2B, PDAP1, SMARCC1, UBAP2L, PPP2R5E, PEA15, CASK, FAM110C, FRS2, IVNS1ABP, CTNND1, C2CD5, CSNK1D, ITPRID2, STIM1, SRGAP3, ACACA, ZFPM2, PARD3, ENSA, MATR3, UBE4B, CAPZB, PBRM1, BMP2K, SH3BP2, ATRX, DENR, EPB41L2, TRA2B, ERC1, FOXO1, CDK13, SRRM2, PPP1R18, SRRM1, CLASP2, NACA, HUWE1, SMC3, CDK14, GAB1, PLEC, GFPT1, TRAPPC14, LMNB1, ADGRL2, WDR20, RTF1, STIP1, CUL3, ARHGAP12, EEIG2, ISCU, CBX3, CCDC88A, RUNX2, FIP1L1, ZMYND8, NCOA5, DDX3X, POLR2A, PRRC2C, ABI1, PCDHGC3, RBM15B, HDAC2, PTGES3, PTPRA, BAZ2A, ATXN2L, HSPA8, CHD4, ADNP, MAP1B, PHLDB1, NEO1, FNBP1L, SRSF9, ANKHD1, SIK3, NUCKS1, TRIM28, DTNA, UPF1, DOCK7, SMARCC2, OXR1, RPS27, NUFIP2, MAGI1, AFDN, ZNF827, SEPTIN7, KLF3, HSPB8, SRRT, SSH1, ADAM17, SERBP1, AHNAK, ZNF592, EPB41L1, LPIN2, KDM2A, ATXN2, GTF2I, THRAP3, DEK, PPFIBP1, FOXK1, TRA2A, SPAG9, ARFGAP2, LBH, RPL15, CNOT3, MARCKSL1, MIER3, FRMD6, NIPBL, RSF1, SH3PXD2A

Column: JEV2-10-e12146-s004.xlsx-Sheet1-Supplementary_list_3_Diffentially_expressed_genes_associated_with_autophagy_and_exosome_in_CAFs
Caption: in the two databases with our previous mRNA profiles of CAFs (Peng et al., 201**3**)  Supporting information  Click here for additional data file
Genes (55): MPG, ADGRG2, ACTA1, XAGE3, ZNF154, NEIL3, TRPM3, MALT1, MYORG, ID1, CCDC190, LY75, PTGER3, ADAMTSL1, MAGOHB, GPR34, C5AR1, GRIP2, MROH8, STON1-GTF2A1L, LSP1, STAG2, GRIN2A, MYL7, FGR, PLB1, TP63, CFAP144, MYOZ1, CD6, PIGR, PECAM1, DENND1C, TEK, WDFY4, LCN2, CLCA2, CMKLR1, TLR6, ANGPT2, IGSF3, F2, PTPRC, DOCK2, DBH, HNRNPH1, KLK13, MROH2A, C1QB, EVI2B, HK3, RSPH10B, PKD1L3, SYNE1, FRY

Column: JEV2-10-e12146-s004.xlsx-Sheet1-Unnamed_3
Caption: in the two databases with our previous mRNA profiles of CAFs (Peng et al., 201**3**)  Supporting information  Click here for additional data file
Genes (38): GRIN2A, FRY, LSP1, MROH8, EVI2B, MYORG, HK3, MYL7, NEIL3, PECAM1, MYOZ1, ADAMTSL1, CD6, MROH2A, C5AR1, FGR, LY75, F2, ADGRG2, GRIP2, ANGPT2, MALT1, DBH, CFAP144, CCDC190, MPG, KLK13, DOCK2, CLCA2, IGSF3, GPR34, LCN2, MAGOHB, DENND1C, CMKLR1, C1QB, ACTA1, HNRNPH1
